Paper: PMC8693309
Source: Rummagene, which extracts columns of genes from supplementary tables. Genes are given as human symbols even where the study used another organism, and not in the table's order.

Column: mmc2.xlsx-Table_S1-Unnamed_4
Caption: and sg589, respectively, were found to be in common for at least two tools (**Table S1**)  Table S1. Sg34 and sg589 potential off-targets identified by at least two prediction algorithms, ranked decreasingly by number of intersections
Genes (18): ACACA, CRACD, CREB3L1, EPHB1, KCNQ5, KIFC3, MMP15, NAV2, NDP, PEX5L, POMZP3, SLC35D4, TECPR2, TNS1, TRIM5, ZNF160, ZP3, ZYG11A
